Paper: PMC6607081
Gene lists read by software from the paper's tables and supplementary files (Rummagene). Names were converted to human gene symbols, whatever the organism studied; row order is not kept.

Column: ol-18-02-1023.nxml--A_MCODE_cluster_1
Caption: most significant clusters and identified 28 genes from the PPI network (Fig. 3B and **Table I**)  Key differentially expressed genes identified from the protein-protein interaction networkGeneCDK1UBE2CZWINTCENPFBUB1BMAD2L1PRC1BIRC5CCNB2CCNB1CDC20MLF1IPTOP2AAURKACDKN3TPX2B, MCODE cluster 2IGF1CLUVWFCLEC3BFIGFCFDC, MCODE cluster 3FABP4PPARGADIPOQLEPEBF1
Genes (27): ADIPOQ AURKA BIRC5 BUB1B CCNB1 CCNB2 CDC20 CDK1 CDKN3 CENPF CENPU CFD CLEC3B CLU EBF1 FABP4 IGF1 LEP MAD2L1 PPARG PRC1 TOP2A TPX2 UBE2C VEGFD VWF ZWINT
